Paper: PMC5034232
Gene lists read by software from the paper's tables and supplementary files (Rummagene). Names were converted to human gene symbols, whatever the organism studied; row order is not kept.

Column: srep33876-s1.xls-table_S3-Table_S3_Genes_successfully_captured_in_HP_while_failed_in_MP
Caption: Supplementary Information
Genes (147): TIPE2, OMG, OR5H2, CYP4X1, CDKN2C, GTF2F2, ZNF750, DAP, IMMP2L, DCAF16, PIP4P1, FNDC9, C17orf78, LRRTM2, NRDE2, RHOBTB2, MED12L, GCSAM, SFRP2, TPST1, S100A12, ASF1A, ZBTB43, GPR87, TNNI3K, GPR84, CFAP52, MUC15, NDUFA12, MAB21L2, GPR34, LRRC4, S100A8, F2RL2, ACTR3B, CDC20B, LRRC18, B3GALT2, LRRC17, R3HCC1L, RPL34, GPR171, THOC7, DNAL1, KIF2A, BEND5, GNPNAT1, GPR22, YAE1, EIF2B2, SNUPN, C10orf120, DNAJB7, KIF11, RNASEH1, NCEH1, DSP, P2RY14, PLN, RAB3D, NAP1L5, KLHL2, TCAF2, APC, CFAP263, APCS, OR5H6, OR4Q3, LXN, RAB15, PDGFD, GART, S100G, DSEL, SON, PRLR, C1orf185, ANGPTL1, OR4K2, ZBTB34, KCNJ13, GNAZ, EVI2B, CFAP141, TMEM64, FBXO44, TRAPPC3L, DDO, UBAC2, INSYN2B, ARMCX5, ACYP2, LRTM1, APEH, PRUNE1, PPP2R1B, TOE1, RASSF3, MORN3, FILIP1L, UBQLN1, URGCP, ALLC, POM121L2, EEIG2, SEC31A, FGL2, ANGPTL7, LPAR6, CSF1, LRRTM1, MRPL33, LRRC19, NRSN1, IFT52, KLHL15, LYSMD1, LSM2, RS1, GPR82, OR5AP2, COA8, LYSMD4, IGSF6, MUC20, ACOT13, CLDN20, SYNGR4, SLAMF1, STPG1, RNASE10, GTSF1L, GPR174, TALDO1, PRR15L, WAC, TAF2, PSMD1, CDK13, SPG21, LRG1, SNX33, FIBIN, FAM217A, TIMP4, ABHD18, IL36R

Column: srep33876-s1.xls-table_S4-Table_S4_the_sequence_coverage_of_biomedical_genes_in_MP_and_HP_of_sample_MC1-1
Caption: Supplementary Information
Genes (2134): PIM1, PKIA, SCN3B, ADH6, ITK, PGK1, TACR1, LCMT1, MTR, SOAT1, SLC16A5, AXIN1, PLOD2, MSMO1, KCNQ2, HSPA1A, CDK9, GNRHR, GRIK3, SNRPA, DRD2, RABGGTA, ARF6, PTDSS2, WARS1, CTSB, DLG4, CAMK2G, SLC22A8, IL1R1, SIGLEC1, HINT1, RDH12, DRD5, SEC14L2, CD209, SETD7, DSTN, DAPP1, TCN2, PGM1, CYP3A5, ALOX15, DPP4, CASK, GALE, TFPI, BGLAP, MMP19, FLT3, RAC1, NDUFS2, PARP1, SLC23A1, GRK3, GRB2, ACSBG1, GRIN2B, MTRR, CACNA1A, ODC1, MCCC2, P3H2, GSTA2, IL1B, GSTM3, NMNAT1, CEPT1, GCSH, NAGLU, ITGAV, KCND3, AKR1C2, ENO3, SLC1A2, SMOX, SLC10A1, GLRB, SDSL, SLC22A1, GABRB1, C1QA, MMP10, COX7A1, NQO1, SLC19A2, SPIRE2, TGFBR1, SLC25A10, ACAT2, GSTM5, SHBG, APRT, ACP1, SPTLC1, HIBADH, GLA, UGT1A4, CLK3, RIDA, TUFM, NFKB1, GAA, PDE4A, IGFBP7, OXTR, CLEC3B, MAPK1, AGXT2, GJA1, GPHN, RPIA, HLA-DRB1, GET3, HPRT1, DYRK1A, NOS2, PTPN1, UCK2, PPARD, DRD4, CHIT1, PRKCA, BPHL, CA11, MAOB, ADSS2, TLR4, AKT1, CHI3L1, NAGA, INPP1, FABP3, SLC8A1, NQO2, CAMK1G, CDK15, DAO, GABRR2, PRDX6, GRIA3, FTL, KAT2B, NFKB2, KCNMB4, GSTT2, L3HYPDH, ITGAL, GP1BA, ASPH, PYCR3, CYSLTR2, SLC6A9, FGFR4, HTR2B, CDK2, ADRA2C, SLC25A18, PAPOLA, NEU1, MMUT, TRAPPC6B, PRKAA1, PSMA5, NPR3, SLC18A2, LALBA, COPG1, CLCNKA, PCMT1, CSNK1G1, IARS1, HBB, PROC, IL3RA, GABRA2, SCARB1, PYGM, PLCD1, RFC5, CHRNA10, RXRB, GABRD, AKR1B10, GSTA5, TAOK2, LGSN, NDUFC2, APOM, UQCRQ, PADI3, PLOD1, SLC25A22, KYAT1, RNASE2, ERO1B, GNPDA1, PITPNA, CACNA2D2, S100A2, SLC6A14, RARG, ARPC5, RTN4R, ALDH3A2, AFDN, SIGLEC7, KCNMB3, GRIN2D, MTFMT, RBP2, NCOA2, HSD11B2, FYN, SCN1A, ACACB, IDH3G, SUCLA2, P4HB, CYP17A1, ENOPH1, ALOX5, TGM3, NDUFS8, HADH, GPI, HSD17B2, ESR1, SCN5A, ALDH5A1, ADRA2B, SIRT3, NAMPT, CAMP, PCBD1, POLE4, ASNS, ACP3, MMP21, MMP28, YES1, PCYT1A, MGST2, PLAU, CGA, OPRK1, TRAPPC4, PTGER2, OPLAH, ACSL4, BCL2, CYTH3, SLC1A7, ATP6V1A, ABCC8, IL2RG, CSK, GGH, PPA1, BRAF, EIF2S3, AMY2B, PPARG, PYGB, OGDH, MGST1, PDK1, GZMB, CHRNG, PFAS, CASP7, GP9, C3, XRCC4, TUB, MTNR1B, CYP27A1, SLC6A4, SERPINB2, GADL1, UGT1A9, KCNN2, SLC16A10, MMP14, LARS1, NUDT9, IGF1, KCNN1, CYP2C18, ARF1, AMD1, PARP15, PSMA4, PLAT, IDH3B, CD3E, SLC6A8, ALPG, AKR1B1, NDUFA8, FDPS, CDC42, LSS, LHCGR, BCKDK, DGKG, IFNG, SLCO4C1, ME2, AKT2, GRIN3A, UGCG, TGFBR2, PKM, RFK, KCNN3, SST, PDE3A, RPL19, MTNR1A, FGG, HCAR3, ABCB11, PSMD2, CYP2C19, GPT2, NARS1, DDX6, GGACT, SORD, POLA1, AMY2A, CD86, CHUK, B4GALT3, HS3ST3A1, CDH5, SLC16A2, PYGL, PPP1CC, KAT2A, SHMT2, IL3, AVPR1B, ABCC6, CTNS, CTSD, APOH, DRD1, UPP2, FXYD2, PTGS1, CD247, GSTK1, CYP2D6, CDA, DDAH2, TREM1, IFNGR1, CYP26A1, MMP24, DARS1, AIFM1, PTGR1, GSTO1, THBD, MMP27, CS, ADAMTS5, CSF2RA, TUBA1A, LYN, SLC4A10, TLR9, ATOX1, PSMA3, PLG, SNX3, MAP3K9, LTA, NDUFA10, PNLIP, GSN, F10, PDXK, CHRM5, SLC25A5, PMP2, HDC, VTN, HSPG2, LCT, HLA-A, MAPKAPK2, POLA2, SLC7A8, AMN, GSTM4, LDHC, ITPA, DDC, CD46, UGT1A8, CASP1, AOX1, PTPN11, ETFDH, RYR1, PTGDR, NMT2, GC, CTSG, OPRD1, PMS2, PCTP, KCNJ3, SLC5A6, DECR1, CYCS, NPY, ALDH3B1, NDUFA5, RDH5, PRKAB2, OPRM1, SLCO4A1, AASS, PLEKHA4, KYNU, RALA, TRIM13, MAN1B1, GSTM1, GSTA1, BST1, KIFC1, INPP5J, HLCS, BCL2L1, DGUOK, VKORC1L1, ACADSB, ARPC3, PLEKHA1, NDUFB3, GNAT1, PPP2CA, OTC, HBA1, UPP1, VDAC3, PSMB1, ALKBH3, MAT2B, RNASE3, RRM2B, PPIG, CMA1, SDF2, PRKCB, GNGT1, MAP2K1, HPGDS, AURKA, TRAPPC5, ADRB3, THRB, PARS2, GLO1, ROCK2, KRT12, OPRL1, PTH1R, DUSP23, HPX, GRIN1, SKP1, PLPBP, PIK3CD, S100A4, ALDOB, TRPM7, RAB5A, S100A12, SERPINC1, PADI2, SCGB1A1, AADAT, SDHD, FABP6, DLD, PDE4D, KCNH2, PGD, ALDH1L1, KIF1A, SERPINE1, HSD17B11, CHRM4, TSPO, CTSL, CACNA1G, PHYKPL, CFB, PTGIR, FCGR3B, DHRS11, NCAN, ACSS1, NRIP1, SLC12A6, ZAP70, NDUFA9, IFNAR1, SLCO2A1, TNFRSF1A, NTRK2, REN, HNMT, ACVR1B, IL12B, NDUFB7, MYH7, CREBBP, LDLR, CAD, HSP90B1, LRP1, ADCY1, STK26, HTR1F, CLPP, TSHR, SLC7A3, ERN1, F5, SLC7A4, TPSAB1, POLE2, GCDH, RBP3, CREB1, DARS2, HSPA8, AANAT, AFG3L2, GSR, TAS1R2, PDE7B, ISG20, SDS, GLRA1, HLA-DQB1, MAPK8IP1, RNASE1, TRPV3, SCN2B, GCGR, CFTR, KIF2C, RSL24D1, PCCB, ALB, PSMB2, F13A1, UBE2D2, CTSV, CACNA1S, GLS, CTSS, HDAC8, SCN9A, ADH5, IMPA1, SCNN1A, CP, HDAC2, PTGER4, HSP90AB1, ME1, MRTFA, LMAN1, PSMA1, LCK, CRP, MCAT, DMPK, B2M, CUBN, COX7B, NDST1, SLC15A2, KIF5B, CA8, VARS1, SLC4A4, F3, PLD2, SCN11A, POU5F1, INS, GAMT, ACSL3, RAB11A, MSRA, CD55, CYTH2, NDUFB4, BHMT2, GRIK1, ABCA6, CD52, MMAA, PIK3CG, NDUFB2, CPS1, LDHAL6A, VEGFA, NAT2, CDK7, RARB, ALPP, RDH14, TUBA3C, LTF, HNF4G, MTHFD1, BCAT1, ABCC1, RXRG, SELE, LGALS1, KCNMA1, FHIT, HGS, SLC7A2, SMARCA5, SLC1A4, TEK, IL6R, OAS1, AK1, GGT1, VKORC1, SGPL1, TNF, F9, GSTZ1, CELA2A, IKBKB, PAICS, CRABP1, BPI, NMRAL1, H6PD, CDK5R1, MMP16, NPSR1, GABRQ, ADH1A, GMPR, ARPC4, PTGR2, GPX1, NEIL1, CACNB2, LIG1, ARF4, WEE1, TGM1, SRM, ELOVL4, ANXA1, PIN1, SLC25A29, CAPN1, POLE, PRKCI, P4HA1, TBXAS1, ACTR3, KLK1, KAT5, TP53, ATIC, CYP2R1, SLC22A3, KCNQ1, SLCO1B3, FOS, SLC25A4, CXCL10, FARSB, LIPF, SLC6A1, AGTR1, MGMT, SLC44A4, NAE1, PC, FURIN, TGFB1, RPL23, KCNMB1, ASGR2, PADI4, ORM1, ASL, CYP2C9, ABL1, PHOSPHO1, OAT, PECR, HTR7, DAPK1, NR1H4, CTSK, CEACAM5, NOXO1, XDH, TPMT, UGT3A1, EPHB4, MAPK12, SV2A, KCNK1, CD4, GOT2, RORB, TOP2B, PSMD1, SLCO1A2, IDH2, NDUFC1, ELSPBP1, GRIA4, MMP1, EPHX2, ATP5F1D, MS4A2, SULT1E1, PDF, GRM8, CANX, TPSB2, MCCC1, PPP2R5C, SLC38A3, TUBA1B, KIT, CD3D, CA9, CAMLG, TYMS, ATP5F1C, TLL2, HIBCH, CRAT, HCAR2, PSMB3, C1R, ASIC2, TARS1, GSTM2, PSMB6, STAT5B, UQCR10, SCNN1B, OXCT1, KCNE1, TARS2, ADCY5, GDI1, SLC16A8, FABP2, ACAD8, NFS1, RARA, KCNC4, EEF1A1, AARS2, HTR4, CYP2A6, SCPEP1, PSMA7, PSAT1, CHRNB2, PLA2G2E, ZFY, SERPIND1, DCK, MAOA, TUBB1, CYP27B1, HADHA, AGTR2, B4GALT4, YARS1, ENPP1, LDHAL6B, SI, NPR2, MME, PLCL1, CNR2, KARS1, HDAC7, MARS2, MTOR, CXCR1, CHRNA3, APEX1, CHRM2, CHRND, PRG2, IDE, L3MBTL1, GUK1, ARPC1B, RRM2, RBP4, ADK, OAZ2, F11, PDK3, B3GAT3, PIK3R3, ABCG2, GRM2, LY96, RPL13A, CD33, PCSK1, NT5M, AVPR1A, GOT1, LYZ, ALDH1A3, FGFR2, CYP11B2, AK2, ADRA1D, LSM6, RDH8, SLC22A4, ABCB4, SUCNR1, IRGC, TRAPPC3, ATP2A1, RPL23A, HPD, HAGH, MGAM, VAMP2, GLS2, PPIF, UGT2B17, PAM, SLC1A5, FBP1, EEF2, SLC25A13, ASMT, SCNN1G, GHRHR, NDUFAB1, M6PR, NISCH, RPS6KA1, PDE4B, CPT1A, EPN1, S100G, PAEP, CD80, NDUFA11, GABRA4, IDI1, TNNC2, MOCOS, SERPINB3, HTR1D, RPL15, PPIH, HTR2A, RHO, PPP1CA, CRYBB1, SMPD1, SLC25A6, BTK, PTGER1, KDR, CSNK2A2, CAPNS1, RAF1, CAMK2D, ITGA2B, MC2R, SULT1A1, HNF4A, CACNB1, TNK2, IGF2R, CTNNB1, SLC6A3, OXCT2, CYP2A13, CACNB3, ACADS, CYB5B, PTH, ESRRG, RPL11, CMPK1, PPP2R1A, PNPO, VDAC1, IDH1, MET, CDIPT, SSTR1, FADS2, ACOX1, TOP1MT, ATP8A1, FOLH1, OAZ1, EXTL2, SMPD4, BDKRB2, NOS1, ERBB2, PGR, GRID1, PRSS8, MAPK14, PDE9A, CACNG1, HPN, PPP3R2, POLK, TRPV1, FST, SLC16A6, SLC12A3, EN2, SLC16A3, LAP3, ADCY2, NDUFB9, CYP4B1, CALY, SSTR5, NNMT, TUBB3, PCCA, ADRB1, MAN1A1, GUCA1A, RCVRN, GPT, PCSK2, UGT2B4, PDHA2, EHHADH, STMN4, RND3, CDK1, CACNA2D3, PVR, CHAT, MMP12, TGM5, ACVRL1, ACVR1, CTBP1, PDK2, HCK, SCN2A, RAB8B, SAT2, AMBP, ABCB8, NCOA1, GABRA1, ADH4, MDH2, PPIB, ADH1B, CYP1A1, SULT2B1, HDAC9, CHRM3, PRMT3, GABRA6, PTGS2, EGFR, ACTA1, NR1H3, UGT1A10, CHRNA6, P3H3, ABCG1, VDR, TUBB4B, PDE6H, PDHB, BLVRA, GCAT, PFN1, ECE1, HIF1A, CD44, GRIK5, UBB, UQCRC1, TYK2, F2R, KCNK6, HARS1, ACCS, GABRB3, ATP7B, CELA1, FGFR1, SLC7A9, GNAS, COXFA4L2, KCNA4, RAD51, TUBG1, SUCLG1, CA10, AKR1D1, MUC2, ESRRA, PRLR, RHOB, MAT1A, GATB, ANPEP, SLC2A2, NT5C2, G6PD, TAAR1, CRB2, PIK3R1, ATP6V1B2, S100B, KCNJ5, HS3ST1, NAT1, LARS2, CANT1, TRPM8, SNU13, EPX, NRP1, ST14, NPPB, ADAM17, SPTBN1, ALDOA, LRP2, NID1, GABRG1, ADAM28, PRKACB, HGF, NDUFA13, CA14, CALM1, ALDH9A1, GFPT2, HDAC4, APCS, PDE6G, CYP2C8, LCMT2, CES1, C1QC, DPEP1, UGT2B7, C5, LDHB, OGFOD1, CKS1B, JAK1, EDNRB, GRM5, ALDH18A1, SERPINA7, TPH1, NR3C1, SELP, KYAT3, TUBD1, GNB1, ELANE, MMP26, GAD2, ITGA4, DDR1, GPR18, GLRX2, DHFR, TUBB, ART1, UGT1A3, GMDS, CA12, COX6C, ITGB3, COMP, CYP19A1, RPL3, NAGS, LCN9, HTR2C, SLC29A1, CXCL12, ACY1, COX4I1, ALDH1B1, MTAP, PNP, C4B, ATP5F1B, NDUFA7, PLIN3, IDO1, ABCB1, AOC3, FAAH, TGM6, SLC25A32, TPO, MMP8, UQCRC2, SLC6A7, FGFR3, FKBP1A, ABCC10, PRMT1, ADH7, DHRS3, TAP1, CHRM1, SDHC, MAPK8, CYP11B1, ADORA2A, DHRS4L2, CTRB1, BDH1, IL11RA, SLC13A2, FPGS, GPX4, AKR1C3, SLC6A5, SLC19A3, HAO1, MMP3, ABCC5, HBG1, CRYZ, EIF4E, PGAM2, LIPT1, FECH, ESR2, AMY1A, RAB9A, PGGT1B, LIAS, P4HA2, ACADM, HSD17B6, SLC10A2, CHDH, NDUFB6, SLC12A5, CA5B, IYD, ACACA, KLK7, GABRG3, AKR1C1, TGM2, FTCD, KCNN4, RARRES1, RDH13, SERPINA5, SERPINA6, AHR, BCHE, RLBP1, HIF1AN, ARL5B, TDO2, CSNK1G2, SULT2A1, GRIK4, CTLA4, RAMP3, GNAI1, GSTA4, SLC9A1, GABRR1, PPIA, GLP2R, CKMT2, ADRA2A, FTH1, GART, CSF3R, SIGMAR1, PDXDC1, CNR1, CCND1, NR1I3, PIK3R2, RABGGTB, NR5A1, UGT1A1, CPQ, KDM5D, MGST3, HLA-B, MMP17, ABCC2, SLC16A7, PDE8B, FGA, SLC4A8, RNASE4, CAST, MMP13, SUOX, PRDX2, PLK1, ARG1, NPC1L1, GLYATL1, ACSS2, AMT, SIRT5, MYO1D, KCNK3, IL2, ITPKA, MR1, ITPR1, DUT, VWF, F8, GABRE, PDE1A, ALDH1A2, PDPK1, GLT6D1, YWHAE, P2RY2, NGF, CA3, DRD3, HMGCS1, GRIK2, ACE, PTGER3, PSMB5, ADRA1B, GABRA3, PLAUR, MED1, SLC1A6, RAN, ASPA, PDHA1, SLC25A12, COXFA4, SOD2, NDUFS7, APP, GPX5, HSD3B1, CKMT1A, HSD17B3, DLAT, TYR, KCNMB2, XIAP, AMHR2, EPOR, ABL2, PIPOX, ECI2, CD3G, PHGDH, CYP4A11, HSD17B4, LPL, HSPA5, PRKAB1, PCYT1B, PNMT, MB, CCKAR, S100A11, HSD3B2, NMNAT3, SLC25A2, SERPINA1, OGFOD2, ITGB2, DAPK3, CHRNA1, ABCC9, TGM4, AARS1, NR1I2, PDC, NAGK, NDUFB5, MYH14, PLA2G2A, ACO2, QPRT, LRAT, CHRFAM7A, SLC7A11, SPTLC3, SEC14L4, CYGB, CA13, CDK16, VCAM1, CTSF, PSPH, PTPRS, AZGP1, SLC3A1, SMO, CTH, NDUFS1, ALDH4A1, CAMK1D, RPS6KA4, RHOA, ACYP2, GPX2, FOLR2, EGLN3, POMC, TCN1, FCGR2C, CCNA2, PTK2B, REG1A, PTGFR, BBOX1, TNFSF11, MYL6B, STS, GAPDH, DDAH1, PSMB4, C1S, FGF1, S100A1, GGPS1, F7, HDAC1, PPT1, ABCA3, COX5A, GABBR2, SAA1, IL6, TUBE1, SLC7A1, PTDSS1, HSD17B1, GLP1R, CYP2E1, DTYMK, ATP2C1, PRODH, BACE1, NSF, CA5A, CYP3A4, TRDMT1, COX7C, JAK2, MTHFD2, LGALS7, TMLHE, LTA4H, ABCA1, ITGB1, SLC31A1, PARP3, DNTT, ADCYAP1, ACOT13, COMT, IVD, GALNT1, CRABP2, COL1A1, SLC5A7, GUSB, WARS2, NARS2, IFNAR2, HAO2, SLC22A5, AQP1, TK2, A2M, S100P, ARPC2, AADACL2, PAFAH1B3, SLC22A6, PSMA2, GABRB2, HASPIN, NCOA5, CHRNB4, ADA, KIF3B, RAMP1, GHR, GNG2, HNF1A, RETSAT, ABCC11, CHRNA9, SFTPA1, FCGR3A, TOP2A, PDE4C, DBH, PLD1, PTGDR2, UBA1, ABCA5, TPI1, MMACHC, MBL2, GRID2, FABP4, HTR1A, CKB, EARS2, GSTO2, TTK, GNLY, SRPK2, UMPS, CMAS, BCAT2, CCKBR, EFNB2, SMS, SLC22A7, SLC22A11, GRM7, AGXT, GABRG2, PPP3R1, NR3C2, NTRK1, GABRA5, HSD17B8, GFUS, EGF, NEK2, ARSA, CSF1R, SLC31A2, RENBP, ALAS2, HSD17B10, CYP51A1, GRM4, BAAT, ANXA5, PLA2G4A, CLPS, CDK5, GRM1, ABCC3, NMT1, SLC7A5, LGALS2, FGB, TFF2, FCGR2B, DNMT1, SCNN1D, MDH1, ATP1A1, TLR7, PDK4, ME3, AR, PIK3C3, FARSA, FOLR3, SULT1B1, CPT2, KCNK2, PRKCD, CHM, GRIA1, GLUL, SGK1, PDGFRA, NDUFB10, SLC12A2, CA7, ARL3, FCER1A, TNFRSF1B, GCH1, CYB5R3, PRSS2, EPHB2, HAL, ISYNA1, CRH, DHFR2, KCND2, CHRNB1, MPO, PTPRE, FADS1, BLVRB, CYP1A2, CYSLTR1, PREP, SOAT2, TF, ACTR2, DCN, MAPK10, ARG2, VAMP1, ANXA2, GLRX, HRH1, GFER, TPK1, MAPK3, PDGFRB, ALPL, NDUFA3, PRKAR1A, CDO1, P4HTM, SLC25A20, CBR1, RET, P3H1, GPD1, PRKAR2B, CDK4, HTR1E, SLC22A16, DPP6, SAR1B, CALR, HRAS, P2RY12, FGF2, NFE2L1, SLC12A4, SOD1, ICAM1, EGLN2, CHRNA4, IMPA2, CA2, SLC1A1, CAMK2B, GLRA3, GPX3, ALDH1A1, DHCR7, GRIA2, NOS3, PTK2, AKR1A1, RXRA, SFTPD, VDAC2, MASP2, GPX6, NDUFA2, PDE11A, TH, ATP6V1C1, TUBA8, FFAR1, CYB5A, NDUFV3, ABO, GCK, GLUD2, MTTP, IGF1R, PYCR1, COX5B, TRAPPC2, INPP5B, SEPSECS, FNTB, TTPA, HMGCR, CLK1, UNG, GSTP1, NPY2R, CYP2J2, ADSS1, PHYH, COX6A2, JAK3, SNAP25, TGM7, CYP11A1, SLC18A1, KCNH7, SLC44A3, NGB, MYH11, ALAS1, RORA, HK1, ACHE, UROD, ASS1, IMPDH2, SRD5A2, FABP5, KRT7, PTS, PANX1, PPCDC, FNTA, NTSR2, MTHFR, CPE, SYTL4, PVALB, UAP1, GSPT1, MMP11, GABRR3, PON1, TNFSF13B, MERTK, RHEB, RAP2A, CYP2B6, UGDH, SYN1, DBI, MCFD2, JUN, SSTR2, OXT, CDK6, IGFBP3, CCT3, CYC1, EPRS1, ALDH3B2, ALDH7A1, HTR1B, RAB7A, CLCN2, SYK, SCN4B, OAZ3, AVPR2, TK1, GABRP, GALK1, MYL12A, FCGR1A, CA4, EGLN1, MMP2, MMP25, HSD17B7, CALCR, COX6B1, NSDHL, SPINK6, PADI6, PTPRB, PAPSS1, ABAT, NDUFB1, KCNJ6, CACNA1I, EPHA2, IRS1, GSTA3, SCMH1, ARL5A, CARS1, NDUFS4, FARS2, MMP15, POLB, PROCR, GPX7, RPL10L, PLA2G6, INCENP, DCXR, GAPDHS, MMP20, CHRNA2, CPD, HRH3, SCTR, HSD11B1, SLC13A1, STK17B, GLUD1, SLC36A1, LGALS3, COMTD1, SLC12A7, SRC, DNPEP, SLCO1B1, CD1A, CACNA1F, METAP1, KLK6, KRTAP5-3, GPX8, ENO2, CD1D, KCNJ8, GLRA2, CSNK2A1, IMPDH1, NADSYN1, CXCR4, RTCB, NDUFS6, RDX, SRR, BHMT, CEACAM1, SPTLC2, METAP2, UCKL1, DGKA, HSP90AA1, CBS, ECI1, ADRA1A, FDX1, HPSE, FMO1, GPRC5A, GLDC, COL1A2, SCN3A, LCN2, SDHB, CASP3, PDE8A, CCL8, SQLE, CLC, ROCK1, CSNK1G3, NDUFA12, QPCT, CHKB, ASIC1, GRM3, IL2RB, DPH5, KCNJ1, PLA2G2D, SLC44A2, IGSF10, PRKACA, CTDSP1, GCLM, GSS, TAT, TUBA4A, PTGIS, QDPR, INSR, HRH4, CACNA1B, PDE3B, NNT, SMPD3, GM2A, PDE7A, TRPA1, ADORA2B, ACAT1, PSMB7, NDUFS5, TOP1, PPIC, MIF, FABP1, PSMA6, PPBP, SERPINB6, NR1H2, FSHR, SLC13A3, GRK2, TNNC1, IARS2, UQCRFS1, GBA1, CPB1, ATP5F1A, GATM, NDUFV1, CDK8, SHMT1, RDH11, SERPINB5, POR, PLA2G7, WAS, ALAD, HPGD, PPP2CB, PRDX5, SCN1B, KCNJ11, CYP24A1, SLC2A1, PGLYRP3, TBXA2R, SLCO3A1, FLT4, GGCX, ASRGL1, HDAC3, TXNRD1, UQCRB, CDC25B, DPYD, SDHA, KRAS, DHRS4, PF4, GLYAT, RPL8, GCLC, KRTAP5-2, SLC1A3, PYCR2, SRD5A1, HCRT, C8G, SLK, PROZ, DCPS, CHRNB3, TXNDC12, MGAT1, ARAF, CCL2, PPAT, DHPS, MAPKAPK3, HCN2, ACSL1, HMOX2, GMPS, ADRB2, FLT1, ESD, SCN10A, CYB5R1, PRKCQ, PARP2, ENPEP, RBP1, PGA3, PRNP, FCER1G, COX8A, KCNH6, CCR5, ATP4A, MAP1A, CEL, SLC16A1, AMPD1, SLC44A1, ADORA1, SLCO1C1, NME1, POLE3, ATP7A, PFN2, MAN2A1, PCK1, EPHA7, TRAPPC1, CYP1B1, MVK, COL3A1, CYP3A43, PLA2G1B, RB1, PON3, ALDH2, PLOD3, PISD, TNNI3, CAT, MDM2, PDE1B, SYT2, RBP5, ADORA3, PAH, GLIPR2, ACAN, GRIN2C, PKLR, UQCRH, CFL1, SMAD2, FCGR2A, SEC14L3, ALDH3A1, THRA, SLC4A7, CKM, KCNA1, PDE5A, FPR1, HRH2, TLR8, GSTT1, EEA1, SLC4A5, TRAPPC6A, NME2, ADH1C, NEU2, PARK7, KIF11, PNLIPRP2, CTSH, ELN, CA6, CCL5, CSAD, MSRB2, TLR2, B3GAT1, BAG1, MRC1, NPR1, SLC32A1, FAH, GRIN3B, RPL37, NAGPA, CARS2, SAT1, LDHA, APOE, CROT, ECHS1, GLTP, GUCY1A2, MAPK9, VCP, SLC16A4, NDUFA1, MAP2, B4GALT1, SLC47A1, SPR, NDUFS3, GYG1, NDUFB8, PPARA, MAT2A, SLC25A15, KCNJ12, DGKD, ARL1, IL2RA, MSRB1, AURKB, GNMT, SLCO2B1, KRT8, PDE10A, PDE2A, CYP3A7, CHRNE, PSAP, FGF4, LPA, APAF1, SCN4A, RPL26L1, PPP3CA, GRIN2A, CACNA1H, HMOX1, FASN, IL5, PFKFB4, CAMK4, NDUFV2, EDNRA, CPA1, LCTL, SLC46A1, ANXA3, HMGCL, KCNQ3, GAD1, SUCLG2, CACNB4, IL4I1, CAMK2A, FABP7, SLC22A2, TST, S100A7, SDC2, SLC6A2, ABCE1, TUBA1C, PADI1, UBC, FMO3, LIG3, TPH2, HDAC6, RAMP2, CHD1, DNASE1, HTR6, PIK3CA, MMAB, SLC28A3, AHCY, NR0B1, CHKA, KCNK9, CD2, IRAK4, ADAM33, CHEK1, IDH3A, DHODH, TYMP, CACNA1D, CACNA1C, PROS1, YARS2, CARTPT, FDXR, THNSL1, PPP2R2A, CA1, CASR, ACE2, PFKFB1, C4A, PTPN4, CTPS1, TGFB3, TTR, SLC15A1, RBP7, CSF2RB, COL2A1, HTR3A, PRSS1, SLC12A1, CHRNA5, RRM1, SCLY, MS4A1, CACNA2D1, NT5E, AKR1C4, NDUFA6, ABCC4, MMP7, C1QB, B4GALT2, ACY3, IFNGR2, LGALS9, CHRNA7, ALDH6A1, S100A13, GABBR1, HEXB, PRSS3, ALKBH2, F2, IFNB1, TUBB2B, PDXP, GSK3B

Column: srep33876-s1.xls-table_S7-Table_S7_Pseudogenized_genes_in_macaque_and_Sanger_validation
Caption: Supplementary Information
Genes (25): PCDHGA1, LGSN, PSORS1C1, MPP4, PTGFR, HMMR, OR10J5, DCANP1, HSPA6, SPATA46, SMURF2, OPRM1, RBM34, CD1E, TRIM31, OR10J1, TAAR8, SULT6B1, CLDN16, ATPSCKMT, WDR36, CEP15, OR2B2, TPRA1, LYPD6B

Column: srep33876-s1.xls-table_S8-Unnamed_1
Caption: Supplementary Information
Genes (182): RAET1E, SPATA31H1, PITPNM2, SUCLG2, CELF3, TLE3, ACOX1, EML3, SLC38A11, GOLGA4, DIAPH3, FCRL3, TACC2, SF1, SNRPB, MGLL, PPP1R12A, PRPF40A, COL4A3, CELSR2, PIBF1, DMRTA2, CACNA1G, ARRB1, CCDC171, CLEC4F, COL13A1, EPN3, SCN5A, OLFM1, RPS6KB1, KIF1A, ANKRD62, SLC4A8, DMBT1, GLIS1, MOB1A, RYR2, DPY30, SMTN, DLGAP2, PARP4, EYA4, SLC26A3, QRICH2, SMARCA2, SI, COL4A4, CEACAM7, THSD7A, SCAI, SLFN13, SIRT1, LRTM3, APC2, SIK3, IL1RAP, VAV2, PLD4, CCDC178, MAST4, ERICH6B, DNAJC21, CCDC8, CACNA1C, FAM111A, TYK2, SPTA1, ADAMTS4, FBN2, PCNT, CHD7, FAM111B, TSPAN8, CREM, SPATA31E1, MTCL1, DCTN2, LY75, MAPK14, GRIA2, VWA5B2, CHEK2, PLXNB1, RIMS1, CRACD, DZIP3, ANKRD24, TTN, EAF2, ACADVL, OR10H1, ANO8, DDX10, SLIT2, PPFIA2, SLC15A3, TTBK2, CTDSP1, PCLO, CALU, ADGRE2, SELPLG, BDP1, MEGF6, ARID1B, TAF8, TTC3, TTC39B, CEACAM4, ATF7IP2, MAD2L1BP, RHPN1, NSFL1C, ZC3H7B, EFNB3, SHMT2, SARM1, ALMS1, GPRC5B, SYDE1, RPTN, DENND4B, CLCA4, CCDC144A, ICAM4, PDCD6IP, FAM47A, TENM2, AFDN, BIRC6, GUK1, LTBP4, ANKRD29, PRDM9, ITGA4, MAMLD1, SIGLEC5, PDE7A, INTS13, PTPRC, BRD4, AP4S1, ELK1, ENOSF1, MAGED1, FPGS, BABAM1, PHACTR1, SALL1, CABLES2, ABLIM1, CEP250, ABCB11, SASH3, GNA13, CD72, GMEB2, TWF1, PIP5K1C, ZNF630, POLA2, CPAP, FAM120B, SRCIN1, FOXP1, CDKL5, NACAD, CPAMD8, STK31, NHEJ1, MEF2B, BLNK, RHBDF2, FGFR1, DDX6, CARD10, COL1A2, NEK4, EPHB4, ZNF233, CELSR3

Column: srep33876.nxml--Gene_name
Caption: genes (Table S8, details in Methods), of which the top 50 are listed in **Table 2**  The top 50 genes showing evidence for positive selectionTTNRYR2C9orf93PRDM9ATF7IP2CELSR2SYDE1ANO8PCNTSF1SLIT2PITPNM2APC2DENND4BDZIP3PTPRCTACC2C2orf16CACNA1GCCDC144ACOL4A3SALL1KIF1APIBF1QRICH2MAPK14FOXP1EYA4SIFAM111BFCRL3CARD10CLEC4FIL1RAPPLXNB1TSPAN8ADAMTS4DMRTA2CALUSNRPBSLC26A3MEGF6VAV2ARID1BCELSR3TYK2EAF2CLCA4MTCL1SIK3
Genes (50): FAM111B, MTCL1, SYDE1, ADAMTS4, PTPRC, ANO8, QRICH2, SF1, PCNT, EAF2, SPATA31H1, FOXP1, COL4A3, FCRL3, CELSR2, DZIP3, CCDC144A, CLCA4, MAPK14, CARD10, PITPNM2, TSPAN8, EYA4, VAV2, SALL1, PIBF1, RYR2, PRDM9, KIF1A, SI, TYK2, APC2, SIK3, MEGF6, TTN, DMRTA2, SNRPB, TACC2, ATF7IP2, CACNA1G, SLC26A3, ARID1B, CALU, CCDC171, DENND4B, CLEC4F, PLXNB1, IL1RAP, SLIT2, CELSR3
